Paper: PMC9205247
Source: Rummagene, which extracts columns of genes from supplementary tables. Genes are given as human symbols even where the study used another organism, and not in the table's order.

Column: DataSheet_1.docx-0-SUPPLEMENTARY_TABLE_1_Top_50_genes_most_relevant_to_the_OAS_family
Caption: and 15, as shown by the intersection selected from Starbase and Targetscan databases ( **Supplementary Figure 1**)  Click here for additional data file
Genes (10): IFI6, IRF7, MX2, MX1, ISG15, IFIT3, IFIT1, IFIT2, IFI35, RSAD2

Column: DataSheet_1.docx-0-SUPPLEMENTARY_TABLE_1_Top_50_genes_most_relevant_to_the_OAS_family_2
Caption: and 15, as shown by the intersection selected from Starbase and Targetscan databases ( **Supplementary Figure 1**)  Click here for additional data file
Genes (10): STAT2, ISG20, GBP1, IFI27, TRIM22, IFITM1, RNASEL, IRF9, XAF1, BST2

Column: DataSheet_1.docx-0-SUPPLEMENTARY_TABLE_1_Top_50_genes_most_relevant_to_the_OAS_family_4
Caption: and 15, as shown by the intersection selected from Starbase and Targetscan databases ( **Supplementary Figure 1**)  Click here for additional data file
Genes (10): IRF3, IFITM2, GBP2, IRF1, GBP4, TRIM25, ADAR, IFITM3, TRIM21, RIGI

Column: DataSheet_1.docx-0-SUPPLEMENTARY_TABLE_1_Top_50_genes_most_relevant_to_the_OAS_family_6
Caption: and 15, as shown by the intersection selected from Starbase and Targetscan databases ( **Supplementary Figure 1**)  Click here for additional data file
Genes (10): IRF2, PSMB8, TRIM5, GBP3, CIITA, SP100, GBP5, IRF5, IRF8, GBP6

Column: DataSheet_1.docx-0-SUPPLEMENTARY_TABLE_1_Top_50_genes_most_relevant_to_the_OAS_family_8
Caption: and 15, as shown by the intersection selected from Starbase and Targetscan databases ( **Supplementary Figure 1**)  Click here for additional data file
Genes (10): USP18, B2M, IFI44, IFI30, HLA-DQA1, TRIM14, GBP7, SAMHD1, HLA-A, IFI44L
